Source: Rummagene, which extracts columns of genes from supplementary tables. Genes are given as human symbols even where the study used another organism, and not in the table's order.

Genes (55): SLC35D1 UBE4B TFCP2 TFAP2C DOCK7 ERAP2 AVEN IDI1 SCARB2 HACD3 GTF2I ATP6V1A IL1A GDI2 TIPE2 LYST ATF7IP MMD FREM3 SLC2A1 PTAFR CCR5 HTRA1 RYBP SLC17A6 PACRG NSFL1C DMBT1 ATP1A1 GTF2H4 GPAM SLC7A13 CAVIN3 SLC44A3 TCF7 IFIT5 ATF1 CHORDC1 SLC6A1 MX2 OVCH1 MMP27 SNX10 SLC35E3 ELMOD1 SLC22A5 ELOVL5 HSF2 PTX3 SLC4A7 C7 IRAK4 SPP1 SLC35A1 PBX3
Column: pone.0064494.s001.txt--Gene_Name
Caption: ensure consistent results. The selected SNPs and their assay IDs can be seen in **Table S1**  SNP identifiers, Assay IDs, UMD3 positions, Ensembl gene ID and names, consequences. (TXT)  Click here for additional data file

Paper: PMC3654904
